Paper: PMC12106843 (part 2 of 2)
Source: Rummagene, which extracts columns of genes from supplementary tables. Genes are given as human symbols even where the study used another organism, and not in the table's order.

Column: 41467_2025_59853_MOESM4_ESM.xlsx-Cell_type_Parikshak_et_al-GABAergic
Genes (99): ABTB3, ACVR1C, ADARB1, ADGRL2, AFF2, ARL4C, ARPP21, BHLHE22, BTBD3, CALB1, CALB2, CBLN4, CHRD, CNTN5, CRH, CUX2, CXCL14, DAB1, DAPK1, DIO2, DLX1, DLX2, DMAC2L, DPP6, ECE2, EPHX4, ERBB4, FAM110B, FAM13A, GAD1, GNB5, GRIA4, GRIK1, HAPLN1, HOPX, IGSF3, KBTBD11, KCND2, KIT, KITLG, LAMB1, LANCL3, LONRF3, LRATD1, MAF, MAFB, MAGI1, MAN1A2, MAN1C1, MB21D2, MEF2C, MPPED2, MYO5B, MYO5C, NEK2, NPR3, NR3C2, PAM, PAPLN, PCDH18, PCDH8, PDE7B, PIP5K1B, POU3F2, PTHLH, R3HDM1, RARB, RND3, RSPO2, SESN1, SLC1A3, SLC24A3, SLC32A1, SLC6A1, SLITRK4, SOX1, SPATA20, SPATS2L, SPON2, SRPK1, SYT13, TACC2, TAFA1, TAFA2, TAFA5, THSD7A, TLE1, TMEM132C, TOX3, TPBG, TRAF5, TRERF1, TRIM32, TSC22D1, UBASH3B, VIP, VSTM2A, WIF1, ZNF189

Column: 41467_2025_59853_MOESM4_ESM.xlsx-Cell_type_Parikshak_et_al-glutamergic_neurons
Genes (100): ABTB3, ACSBG1, ADARB1, ADO, AKR1C1, AMIGO1, ARL4C, ASPHD2, ATP1A2, BHLHE22, BTBD3, BTBD8, C2CD2, CAB39L, CAMK2N1, CBX5, CDH18, CNTNAP2, CNTNAP5, CUL1, CUX2, CXCL14, DBNDD1, DCAF6, DGKA, DLX1, DPP6, EIF3E, ERO1A, ETFA, EXTL2, FGF14, FLRT2, GABRA4, GAD1, GNB5, HNRNPA0, IAH1, IGSF3, INPP5A, KCNIP2, KCNIP4, KDM3A, LINGO2, LNX1, LONRF3, LRATD1, LRFN5, MAP6D1, MEF2C, MGP, MKRN2, NEBL, NHSL3, NPR3, PAM, PAPLN, PDE7B, POU3F2, PPFIA4, PPP1R1B, PPP1R3C, PUM2, PURB, PWP1, RASD2, RBMS3, RCAN2, RGS7, RIMS3, RSPO2, SCRN1, SEC14L1, SERP2, SESTD1, SGPP2, SIPA1L1, SLC17A6, SLC24A3, SLC6A1, SLMAP, SOX1, SRPK1, SYT13, TAFA1, TAFA2, TAFA5, TEF, TLE1, TMOD1, TOX2, TRAF5, TRAK1, TRERF1, TSC22D1, TSTD2, VSTM2A, ZBTB7C, ZNF106, ZNF189

Column: 41467_2025_59853_MOESM4_ESM.xlsx-Cell_type_Parikshak_et_al-Upper_layer_glutamergic_neurons
Genes (98): ADAM22, ADARB1, ADCY2, ALKBH5, ANK1, ANTXR2, ARID5B, ARL4C, ASB13, ASPNAT, ATP1A1, ATP2B2, BCL2L11, BTBD3, C2CD2, CAMK2N2, CDC42EP3, CDK19, CEMIP, CHD6, CIT, CNTNAP5, COG2, CTSK, CUX1, CUX2, CXCL14, DNAAF5, EEPD1, EIF4EBP2, FGF9, FSTL1, GABRD, GAD2, GLDN, HS3ST1, IER5, IFT122, ING1, INPP5A, JARID2, KCNIP2, KCNK12, KIF5B, KLF12, KNDC1, LGI3, LONRF3, LRRC4, LRRTM1, MAFB, MB21D2, MEF2A, MEF2C, METTL18, MTCL1, MTFP1, NET1, NFYC, NR3C2, NTNG1, OSBP2, OSBPL6, PAPLN, POU3F2, POU6F1, PPFIA4, PPL, PPP2R5E, PTGR3, RASD2, RGMB, RHOBTB2, RIMS3, RNF144A, RORA, RSPO2, SEC14L1, SEMA6D, SETD3, SHANK3, SLC12A5, SLC17A6, SLC39A14, SLITRK4, SSX2IP, ST3GAL3, SYNE2, TAFA2, TENM2, TIAM1, TMCC1, TRERF1, TSC22D1, USP3, VSTM2A, ZNF148, ZNF629

Column: 41467_2025_59853_MOESM4_ESM.xlsx-Cell_type_Parikshak_et_al-Lower_layer_glutamerigc_neurons
Genes (100): ABCA8, ADIPOR2, AFDN, ANLN, ARHGAP12, ASAP2, ASPA, ATG4C, B3GALT2, BCHE, CAMK2D, CARNS1, CCN2, CDK8, CDKN1C, CLDN11, CLDND1, CNIH3, CNTNAP4, COL4A5, CREB5, CYB561, DNAJC6, ENPP2, ENPP6, EPB41L4A, ERBB3, ERMN, ETV1, EVI2A, FAM107B, FEZF2, FOLH1, FOXP2, GALNT14, GCOM1, GLRX2, GPR155, GPR37, GRIK3, GRM8, HHIP, HMGCS1, HS3ST2, HS3ST4, INSIG1, KCNMB4, KLHL5, KRT222, LAMP2, LIPA, LPCAT2, LRP1B, MAN2A1, MBP, MFSD6, MGST1, MOBP, MOG, MRAP2, MSMO1, MTMR9, NEUROD6, NR4A2, OPALIN, PASK, PCLO, PLEKHB1, PLP1, POPDC1, PTPDC1, PWWP3B, RAB26, RASGRP3, RASL11B, RETREG1, RIMS1, RXFP1, SELENOP, SEMA3A, SEMA3E, SERPINF1, SLC25A13, SLC35F1, SMAP1, SMIM43, SPTBN1, SSTR2, ST18, ST6GAL2, STARD13, TCEAL7, THEMIS, TLE4, TMEM178A, TNFAIP6, TNIP3, TRIM36, UGT8, WIPF1

Column: 41467_2025_59853_MOESM4_ESM.xlsx-Cell_type_Parikshak_et_al-Astrocytes
Genes (99): ABLIM3, ADIPOR2, AK4, ALDH2, ANGPT1, APLP1, APOD, BIN1, CBFB, CD81, CERS2, COBL, COMT, CPNE2, CRYAB, CSRP1, DAAM2, DBI, DCX, DDR1, DENND11, DLC1, DLG2, DOCK10, DYNLL1, DYNLT1, EFHD1, ELOVL5, ENO1, EPB41L2, EPN2, FADS1, FGFR2, FILIP1L, FMNL2, FN3KRP, FTL, GFAP, GNA12, GPR155, GRB2, GSN, HEY1, IGFBP5, IGSF1, IL17RD, JAM3, KLF13, LITAF, LPL, LRIG1, MAP2K1, MARCHF8, MCTP1, MGST1, MSMO1, MSN, MTCL2, MYO10, NECAP2, NPC2, NPY, NTRK2, NTSR2, OST4, PBLD, PDGFRA, PEA15, PHGDH, PKP4, PLXDC2, PMP22, PPP2R5A, PSEN1, RALGDS, RHOA, RHOU, RNF103, RPS6KA2, S100B, SCARB2, SDC4, SH3GLB1, SOSTDC1, SOX8, SPATA13, STIM1, STOM, THRA, TMBIM1, TMBIM6, TNFRSF21, TXNIP, TYROBP, VCAN, WASF2, ZCCHC24, ZFHX3, ZFP36L1

Column: 41467_2025_59853_MOESM4_ESM.xlsx-Cell_type_Parikshak_et_al-Mocrolgia
Genes (99): ACSL4, ADGRV1, AGAP3, ALDH3A2, ANKRA2, AQP4, ATP2C1, B4GALT2, BCLAF1, BGN, BMPR1A, BPHL, BRCC3, CASD1, CD46, CDC42SE2, CDH24, CDK17, CNN3, CNTN1, COX7A2L, CREB3L1, CRYL1, CXADR, CYB561, CYB5R3, DPP3, ELOVL2, ETNK2, FAM120A, FBXO3, FBXO38, FCER1G, FRA10AC1, FYTTD1, GNG12, GPM6B, GRAMD2B, HNMT, HNRNPC, HNRNPLL, ID4, JUP, KIF21B, LMBRD2, LRP11, LRRD1, MAGEH1, MANSC1, MASP2, MEGF9, MYBPC1, NANOS1, NDUFC2, NUDT21, OTUD4, OXCT1, P2RY12, PARP11, PCGF3, PGRMC1, PHF3, PRKACA, RAB8B, RAPGEF4, RB1, RNF181, SECISBP2L, SGCB, SGCE, SLC25A1, SLC25A17, SLC39A1, SMAD5, SMC1A, SMOX, SPOP, SSPN, STARD3NL, STXBP3, SUB1, TCAF1, TFCP2, TIMP3, TSPOAP1, TTC28, UBE2V2, UBR3, UFL1, UNC119B, VEZT, WDR17, WDR45B, WDR47, WRN, ZC3H12B, ZC3H7A, ZEB2, ZFAND3

Column: 41467_2025_59853_MOESM4_ESM.xlsx-Cell_type_Parikshak_et_al-Oligodendrocytes
Genes (99): ABCA8, ACSL1, ADA, ADIPOR2, AIF1L, ANLN, ANP32B, BCAS1, BCHE, CARNS1, CBR1, CD9, CDK6, CLDN11, CLDND1, CNP, CNTN2, COL4A5, COL9A3, CSRP1, CYP27A1, DAAM2, DYNC1LI2, EFHD1, ELOVL5, ENPP2, ERBB3, ERMN, EVI2A, FA2H, FAM107B, FOLH1, FRMD4B, FRYL, GAB1, GAB2, GLTP, GPR37, GPRC5B, HHIP, HIPK2, JAM3, KIF13B, LAMP2, LITAF, LPAR1, MAG, MAL, MBP, MGST1, MOBP, MOG, NDRG1, NECAP2, NPC1, OLIG1, OLIG2, OPALIN, OTUD7B, PAQR6, PDE8A, PHGDH, PIP4K2A, PLEKHB1, PLEKHG3, PLEKHH1, PLLP, PLP1, PMP2, PMP22, PPP1R14A, PRR18, PTP4A2, QDPR, RASGRP3, RHOG, S1PR5, SELENOP, SEPTIN4, SLAIN1, SLC5A11, SOX10, SPP1, SPTBN1, ST18, TF, TJP2, TLE4, TMCC3, TMEM144, TNFAIP6, TP53INP2, TTYH2, TXNIP, TYMS, UGT8, USP54, WIPF1, ZCCHC24

Column: 41467_2025_59853_MOESM9_ESM.xlsx-Fig_3j-Unnamed_1
Genes (136): ABAT, ABRACL, ACTR5, ALG3, AMZ2, ANP32A, ANP32B, ARPC5, ASB4, ATF4, ATP2B4, BCAT1, BMI1, C1D, CALCOCO1, CAP2, CAV1, CCDC8, CCDC91, CCND1, CHD8, CHL1, COL18A1, COMMD10, CPT1A, CRADD, CRLF2, CUX1, CYRIA, DHX34, DLK1, DLX1, DMRTA1, DNMT3A, DRAXIN, DYNC1I1, ECEL1, ERMN, FMC1, FOSL2, FRAS1, FUNDC1, GNAL, GPR85, GSTA4, HAP1, HEBP1, HMGCLL1, ID2, IFT122, IGFBP4, IGFBP5, INTS6L, KCNK2, KCTD12, LAMA5, LDB2, LDHA, LRRC55, LRRC61, MAP3K20, MAPK12, MAPK8, MAPKAPK3, MC4R, MDK, MEF2C, MFHAS1, MFSD8, MLC1, MPP2, MPPED1, MSI2, MYL6B, NASP, NCOR2, NDNF, NEUROD6, NFE2L2, NNAT, NOTCH3, NSMCE1, NTN1, PCDHGA12, PCYOX1, PDE4B, PDXK, PEG3, PFKL, PHACTR1, PHF19, PHF21B, PIF1, PKM, PLEC, PLEKHG4, PLIN3, PLOD3, PPIA, RABGAP1L, RABGGTB, RECK, RGL2, RIMS2, RNF213, ROBO2, RPS11, RRBP1, SASS6, SH3BGRL2, SHTN1, SLC35B1, SMOC1, SMUG1, SORBS3, SRL, SRSF5, SSPN, STMN4, SYBU, TBC1D14, TCEAL3, TH, TIAM2, TIMELESS, TK1, TMEM209, TMEM74, TPI1, TTYH1, UNC119B, WBP2, WDPCP, WDR47, ZCWPW1, ZHX2

Column: 41467_2025_59853_MOESM9_ESM.xlsx-Fig_3j-Unnamed_6
Genes (117): ABAT, ACTR5, ALG3, AMZ2, ANP32A, ANP32B, ARPC5, ASB4, ATF4, ATP2B4, BCAT1, BMI1, C1D, CALCOCO1, CAP2, CAV1, CCDC8, CCDC91, CCND1, CHD8, CHL1, COL18A1, COMMD10, CPT1A, CRADD, CRLF2, CUX1, CYRIA, DHX34, DLK1, DLX1, DNMT3A, DYNC1I1, ECEL1, FMC1, FOSL2, FRAS1, FUNDC1, GNAL, GPR85, HAP1, HMGCLL1, ID2, IFT122, IGFBP4, IGFBP5, INTS6L, KCNK2, KCTD12, LAMA5, LDB2, LDHA, LRRC55, LRRC61, MAPK8, MC4R, MDK, MEF2C, MFHAS1, MFSD8, MLC1, MPP2, MPPED1, MSI2, MYL6B, NASP, NCOR2, NEUROD6, NFE2L2, NNAT, NOTCH3, NSMCE1, NTN1, PCDHGA12, PCYOX1, PDE4B, PDXK, PEG3, PFKL, PHACTR1, PHF21B, PIF1, PLEC, PLIN3, PLOD3, PPIA, RABGAP1L, RABGGTB, RECK, RGL2, RIMS2, RPS11, RRBP1, SASS6, SH3BGRL2, SLC35B1, SMOC1, SMUG1, SORBS3, SRL, SRSF5, STMN4, SYBU, TBC1D14, TCEAL3, TIAM2, TIMELESS, TK1, TMEM209, TMEM74, TPI1, TTYH1, UNC119B, WBP2, WDR47, ZCWPW1, ZHX2
